Paper: PMC12571147
Gene lists read by software from the paper's tables and supplementary files (Rummagene). Names were converted to human gene symbols, whatever the organism studied; row order is not kept.

Column: v1.xml-Table_3-Unnamed_0
Genes (11): IL17A, CALCA, IL2, IL5, IL9, IL6, IL15, CCL5, CCL2, IL10, CXCL10
